Source: Rummagene, which extracts columns of genes from supplementary tables. Genes are given as human symbols even where the study used another organism, and not in the table's order.

Genes (7): GRIN1, GRIN2A, GRIN2B, GRIN2C, GRIN2D, GRIN3A, GRIN3B
Column: v1.xml-Table_1-Subunit

Paper: PMC8410658
